Source: Rummagene, which extracts columns of genes from supplementary tables. Genes are given as human symbols even where the study used another organism, and not in the table's order.

Genes (15): ALDH2 ESR1 HTR2A MAOA MMP3 NOS3 PNP PTGS2 SERPINE1 SLC22A11 SLC22A12 SLC22A6 SLC22A8 TNF XDH
Column: fendo-15-1436360.nxml-Table_1-Name; fendo-15-1436360.nxml-Table_2-Target_name

Paper: PMC11668583
